Paper: PMC13771134
Gene lists read by software from the paper's tables and supplementary files (Rummagene). Names were converted to human gene symbols, whatever the organism studied; row order is not kept.

Column: v1.xml-Table_1-Gene
Genes (12): AKT1 AR ETV1 FANCL FOXA1 FOXP1 JAK1 MDM4 MGA NCOA2 PIK3CA PTEN

Column: 41698_2026_1602_MOESM1_ESM.pdf-0-Gene
Genes (11): ABL1 APC AR BRAF CTNNB1 HRAS MED12 MYD88 NFE2L2 PDGFRA SPOP
